Paper: PMC4709100
Gene lists read by software from the paper's tables and supplementary files (Rummagene). Names were converted to human gene symbols, whatever the organism studied; row order is not kept.

Column: pone.0145832.s010.docx-0-Gene
Caption: connected gene when that locus was scored against the 15 other validated risk loci (**S7 Table**)  Functionally connected genes in GRAIL.(DOCX)  Click here for additional data file
Genes (19): ADAM19, ADGRG6, AGER, C2, C4B, CYP21A2, DDAH2, FAM13A, HSPA1B, HSPA1L, LTA, LY6G6C, NFKBIL1, NOTCH4, PRRT1, THSD4, TNXB, VWA7, ZBTB12

Column: pone.0145832.s005.docx-0-Gene
Caption: 24 genes previously associated with FEV1/FVC with probability values less than 5.0 x 10−8 (**S2 Table**)  Susceptibility genes to pulmonary function traits in previous 6 GWASs.(DOCX)  Click here for additional data file
Genes (31): ADAM19, ADGRG6, AGER, ARMC2, CCDC38, CDC123, CFDP1, CHRNA3, CHRNA5, FAM13A, GSTCD, HDAC4, HHIP, HTR4, HYKK, KCNE2, LRMDA, LRP1, MECOM, MFAP2, MMP15, NCR3, PID1, PPT2, PTCH1, RARB, SPATA9, TGFB2, THSD4, TNS1, ZSCAN31
